Paper: PMC7921293
Source: Rummagene, which extracts columns of genes from supplementary tables. Genes are given as human symbols even where the study used another organism, and not in the table's order.

Column: bsr-41-bsr20203336.nxml--Unnamed_0
Caption: (Figure 6A). Univariate Cox regression analysis was performed and further identified 12 prognostic genes (**Table 4**)  Univariate Cox regression analysis of immune-related DEGsSLC22A17APODCMA1FGF7OGNAMHR2GHRGLP2RNPR3PTGER3PTGFRPTH1R
Genes (12): AMHR2, APOD, CMA1, FGF7, GHR, GLP2R, NPR3, OGN, PTGER3, PTGFR, PTH1R, SLC22A17
